Paper: PMC5353982
Gene lists read by software from the paper's tables and supplementary files (Rummagene). Names were converted to human gene symbols, whatever the organism studied; row order is not kept.

Column: ijmcm-5-199.nxml--Unnamed_0
Caption: genes were identified in this study, for both AM and KCOT, as summarized in **Table 2**  Gene expression in Ameloblastoma and Keratocystic odontogenic tumor according to the literature reviewAMELOBLASTOMACDK1CCND1TP53CDK2AKT1PCNACDK4RB1JUNCTNNB1NOTCH1MTOREGFRE2F1FOSMDM2RAC1PTENMMP9MMP2MMP1CDC42RUNX2PTCH1BMP4MMP14BCL2TIMP2NOTCH2TERTCASP9APCVIMSHHMKI67TNFRSF1AMSX2TNFSF11APAF1SMORECKTNFRSF11BGLI1TRAF3TNFRSF10BKRT18KRT8TNFRSF10ATNFRSF11ANOS2WNT1WNT5AMAP2K1TNFRSF10CPDGFRASFRP2TP63MMP20PDGFASPARCRHOBWNT2KERATOCYSTIC ODONTOGENIC TUMORIL6VEGFAALCAMCALB2CASP3FGFR2FHITGLI2KRT6BMMP13PTCH2SPP1
Genes (74): AKT1, ALCAM, APAF1, APC, BCL2, BMP4, CALB2, CASP3, CASP9, CCND1, CDC42, CDK1, CDK2, CDK4, CTNNB1, E2F1, EGFR, FGFR2, FHIT, FOS, GLI1, GLI2, IL6, JUN, KRT18, KRT6B, KRT8, MAP2K1, MDM2, MKI67, MMP1, MMP13, MMP14, MMP2, MMP20, MMP9, MSX2, MTOR, NOS2, NOTCH1, NOTCH2, PCNA, PDGFA, PDGFRA, PTCH1, PTCH2, PTEN, RAC1, RB1, RECK, RHOB, RUNX2, SFRP2, SHH, SMO, SPARC, SPP1, TERT, TIMP2, TNFRSF10A, TNFRSF10B, TNFRSF10C, TNFRSF11A, TNFRSF11B, TNFRSF1A, TNFSF11, TP53, TP63, TRAF3, VEGFA, VIM, WNT1, WNT2, WNT5A
